Paper: PMC9618568 (part 16 of 47)
Source: Rummagene, which extracts columns of genes from supplementary tables. Genes are given as human symbols even where the study used another organism, and not in the table's order.

Column: 41467_2022_34255_MOESM12_ESM.xlsx-ENDO-Unnamed_0
Caption: (Fig. 2b–d). The final snATAC-seq library contained a total of 128,008 peak regions among 50,**9**  Supplementary Data 9
Genes (1614): CUX2, CDK2AP1, TENM4, TEX11, TLR4, KLF7, MDGA2, KCNMA1, CEBPB, SCUBE2, MTA1, KCNH7, RYR3, RANBP17, ARHGAP35, EHMT1, DSE, ARHGAP42, RFX4, STEAP1B, SRGAP3, TMEM132B, BAIAP2, CYP4B1, PLPP3, ZNF503, IL4R, KLHDC4, SPRED2, TRAF3, ANO2, WDR25, CCDC85B, KL, RARG, OAF, HSPA1B, RAPGEF3, FUT9, TSPAN5, SCNN1A, TUSC2, HLA-DQA1, FAM120B, CHRM3, LONRF1, ZCCHC24, SMAD6, TFEC, TTC21A, SETBP1, GADL1, ENOX1, NUDT16, CYP26B1, DOCK2, DDR2, FOS, TREX1, LMNTD1, SH3RF3, EFCAB6, MGAT1, CCL17, SEMA3A, TMCC3, ARHGAP6, CREB5, RSPO2, HLA-DPB1, ADAMTSL2, EPHA4, GFRA1, TPH2, GLIS2, BACE2, TAFA2, PLCH2, SYNJ2, GYPC, MYO5A, WDPCP, NMNAT2, SLC25A18, AKNA, PRDM16, CD9, KCNQ2, KCNQ3, PCLO, SLC9A9, ZNF365, XXYLT1, IKZF3, CCNG2, NAV2, MYRIP, NFIC, CDH13, SYN3, COL26A1, HIF3A, MECOM, CACNA1B, CSGALNACT1, FAM110A, TBC1D20, CDK6, DNASE1L3, TRAPPC9, ING1, AHRR, MEIS1, PANK1, PRX, ZNF438, TPGS1, ANKRD30A, AMPH, RRAS, MOV10L1, TSNARE1, CCBE1, ROR1, MAGI2, NUP210L, DCC, ZPBP, LITAF, PTPRN2, SHC3, NRG1, SLC4A5, RIMKLB, USH2A, SNRPF, ADCY1, LIMS1, ZMAT4, RAB12, EPAS1, ASTN1, CEP112, GLIS1, SCAMP5, SLC24A3, MVB12B, PLCB4, MAST2, HPSE2, STOML1, ADGRA2, WBP2, CCNY, TRAPPC2B, TTN, MSI2, RAI14, CDYL2, PIAS1, TMEM179, TMPRSS6, SEC14L1, ZFP36L2, SCN4A, GSTO2, LAMC1, HSPA13, AFAP1L1, C11orf91, SPTBN1, ITGB5, LTC4S, FGD5, NCKAP5, GALNT17, CLEC14A, IFT140, SP4, A2M, SPINT2, PALMD, ZNF366, RAB20, NTN1, GABRG3, ME3, TEAD2, TCERG1L, COLEC12, PPM1E, JAKMIP1, NR4A2, KCNT1, NTRK1, MYO1H, ST6GAL1, ADAM32, RAB5C, MET, NGEF, PAPPA2, DHX35, SLC5A10, SEMA5A, DTNB, H2BC11, ZNF704, S1PR1, RP1L1, CUX1, MED12L, EFNA5, DLG2, DLL1, NID1, TMED5, CCSER1, SUPT3H, TCF15, LEMD1, TMEM163, LTBP1, POMP, ZHX3, RPH3AL, RUNX1, SLCO2B1, GCNT2, SLC27A6, GABRB3, KIF6, CCDC178, PDZD2, PHEX, PHLPP1, CPEB2, LINGO2, HYAL2, TEK, ETS1, VWC2, ELAVL4, MICAL2, PELO, NAALADL2, PRRX2, TBXA2R, APP, ZSWIM5, SLC24A2, YPEL1, FGF12, CASTOR1, OSBPL9, LRRC7, MMP26, MYO3A, MARCHF2, VWA8, GABBR2, ADD2, ABLIM1, MT2A, RASGRF1, STARD8, SP1, PSG8, SPRYD3, ADAMTS19, RPS6KC1, RAD18, ARMC9, SGIP1, NEURL1, GCNT1, CACNA1I, ARHGAP15, LAMB4, NR2F2, CALCOCO2, PCTP, NDUFA10, FSTL4, CEBPD, RBFOX3, MACROD2, NRXN1, SYNE1, MTA3, BABAM2, HOXB3, CAMK4, GALNT13, GABRB1, LDLRAD4, ADGRG3, TP53RK, KIT, PIK3R5, TTLL5, MEGF11, PRKCB, PPFIA2, SHROOM3, WDR7, DUSP7, BRINP1, MYT1, KCNMB2, PLEKHG5, DENND1A, SMYD3, IFT20, JCAD, TIMP3, RBM19, XKR6, TDRD9, UCK2, DIAPH2, MLIP, LRRC32, BCL2L1, GAN, TMC1, TRIML1, GLRX, GREB1L, PAK5, CPNE4, RIPOR1, SLC4A10, ANO4, MCPH1, ATRNL1, SPRY2, KCTD2, SLC30A8, MEF2D, NKD1, MYO1D, DPYSL5, C10orf90, CNBD1, PLAT, TMEM184A, PLD1, SIK2, RASA3, PITPNB, PARD3B, DHRS3, ID1, ANTXR1, PTPRE, OTOG, SIAH1, PPM1H, EHD2, TNS2, LYSMD2, MACIR, SCARB2, GAS7, DKK2, RORB, ABLIM2, DYNC1I1, SRGN, NOSTRIN, ARRDC2, JUND, LMO4, EDNRB, AFF1, DCDC1, MALRD1, SGCD, CSF1, INPP1, KCNS3, ATG16L2, NUCB2, FAM43A, MXD4, AGAP1, NEDD9, SLC25A26, CLSTN2, APOLD1, TANC2, SUMF1, SLC25A42, KCNH1, RHBDF2, APOL3, HBP1, CASKIN2, NEK11, FKBP5, CERS3, PIP4K2A, CELF2, ARRDC4, NFE2L1, CXCL8, TDRD12, PRICKLE2, SORCS3, CDRT4, CSRNP1, GRM8, NDE1, PPFIBP1, IQCN, CEP170B, IKBKB, KCNH5, DENND6A, CAMTA1, DMD, LYL1, RCAN2, MFSD6, HMBOX1, CACNB2, SHISAL1, ZEB2, ADGRB1, IRS1, TUSC3, GALNT9, COL23A1, MIPOL1, DNAH12, CLDN11, SPDYA, PPM1F, CX3CL1, SMAD7, LHFPL3, ADAMTSL1, ATG5, PRDM11, LRFN2, CMTM8, CACNA2D3, TBC1D8, BMP7, PLXDC2, PML, TUBB3, PDE2A, IL1RAPL1, DDAH1, SAMD12, TAFA5, PDE4B, TIE1, RAMP3, CAMK2B, MLLT3, LYPD3, NIBAN1, HHAT, LMOD1, ATOH8, IGSF1, STN1, FRMPD4, AFAP1, LPIN2, TACC1, KCNJ6, TWIST2, FUNDC2, GRIN2B, TVP23C-CDRT4, NDUFAF6, GRIA1, CDCA3, UNC13C, RERE, TMEM266, CACNG2, ASTN2, ELL, SOX6, DOCK10, LAPTM5, ZNF804B, SCHIP1, LINGO1, LHFPL2, PHACTR3, NCAM1, BMP1, ZHX1, KCNK2, UFM1, C8orf74, NCKIPSD, LTBP2, BAMBI, CA4, ITIH5, SLC2A9, LAMA1, PRICKLE4, TENM2, FHL1, ATP10A, GRM5, FGF14, PKDCC, TNFRSF11A, SYT14, DGKE, CHST8, DNER, KIAA1217, SH2D3C, CPLX2, BMPER, TAMALIN, SCARA5, PXDNL, ATP2B4, NTNG1, CTSL, CD59, METAP1, ROBO4, TTC6, BTNL9, KCNT2, AFF2, CHN1, RIMBP2, MVB12A, STOM, DLGAP1, SPARC, ABCG2, LRP11, SNAI2, IGFBP5, TSPAN14, MNMIP1, UNC5C, VAT1L, COL27A1, TNNI3K, HEXB, JUN, MTARC1, COMMD10, NIPSNAP1, NOL4, PXDC1, TOB2, LUZP2, PALLD, TGFBR3, HMCN1, CRACD, AGBL4, GSG1L, MEDAG, RHOU, SLC7A1, STK33, GRAMD1A, FGF18, SLC35F4, CDC42EP4, CFAP161, DPYSL3, HSPA1L, SEMA4B, AMPD3, GRM7, PPP1R16B, UNC5D, CADPS, NSMCE2, DPM2, CIMIP6, ALDH1A2, ITGB3, DAB1, OSBPL1A, GREM2, SH3RF2, EFR3B, GPC3, FZD4, CNGB1, EXD3, CDKN1B, AIF1L, TMOD1, KLF13, CABIN1, RNF144A, MEIS2, UBASH3B, NIBAN2, IL31RA, HERPUD1, TOP1MT, ADCY3, CCDC39, ADGRF5, PFKFB3, MTHFD1L, RUSC2, CHD9, DPP10, TRIB2, EPDR1, SLC12A9, TP53INP2, MGMT, TRIM62, PPL, CACYBP, SGK1, PCDH7, PRDM1, DIO3, CAPN8, PLCG1, PXN, MUSK, CFAP47, LIFR, PROM1, CSMD3, ABCC3, DLG1, P4HA2, JAKMIP2, DGKZ, ST8SIA5, PAX5, CCDC85C, SPOCK3, GPX3, KIAA2012, IL1RAPL2, EIF1, KSR2, PRKN, EPHA3, NRG3, CRTAC1, CYP7B1, FLT1, KLF3, DTNA, GPR141, MSH2, BTBD3, TENM3, PKNOX2, RBMS1, KCNAB2, GIMAP5, LRRC4C, DCAF7, RYR1, MT1X, CCDC171, AMOTL1, SLC39A11, GATA2, STK32B, RCN1, CP, POU6F2, HS1BP3, DACH2, TSEN34, NR5A2, NPY1R, GRIK1, RNF220, ROPN1L, TCEA2, OSMR, KLHL29, CRHR1, NPSR1, TTC7B, RXRA, LMX1B, PHC2, PLEKHA7, FGFR1OP2, EYA1, EDIL3, RND3, SUSD1, MCTP1, MUC4, CFAP44, CNN3, PRMT8, FHL2, RARB, CDA, MT1M, ZDHHC5, DNAJB1, DISC1, ZNF536, LAMB1, KCNG4, FBXL18, RGS3, DLGAP4, IL2RA, MYOM3, RIMS2, ADAMTS9, FAM114A2, ACSL3, EPHX1, CHD5, LIMCH1, ZNF831, GRIN2A, COL4A1, ID2, RYR2, RGS7, MYO5C, NALF1, ABCC4, KCTD16, CADM2, ARSG, ZNF672, PTPRS, PLXDC1, PKN1, SNTG2, EPHA5, FAM167B, DCUN1D2, CCDC57, SEMA3E, APBA2, LAMA3, FBLN1, RSRC1, JAKMIP3, FKBP7, ATOSB, PCNX4, COX14, BHLHE41, CHCHD7, TRDN, IQCJ, SPON1, WDFY4, EPS15L1, CHCHD6, TTC34, PCDHA4, DGKB, BNC2, TC2N, SLC1A2, SORCS2, GRAMD1B, PLEKHA3, CDH4, KLHL3, MTUS2, SPOCK1, SLC1A7, PCDH15, MGAT5, DENND2A, FMO2, CA10, HS6ST3, BMPR1B, OPRM1, SNED1, COL18A1, PARP2, TNR, PTPRH, KLF4, LMTK1, WSCD1, ADAMTS2, CFAP74, TXNIP, DPYSL2, PNPLA7, TG, SH3BP5, CYP19A1, NBAS, HLA-DMA, RALYL, HLA-DPA1, HK2, CFAP54, NKAIN3, PTPRM, TSPAN9, FAT4, ID3, PGBD5, MED27, CFAP77, SRRM4, KLF6, EDA, ARHGAP5, PID1, NBN, NRXN3, PTPRR, KCNAB1, TTC39A, CACNG4, MYZAP, SAMD5, KCNK9, WNK2, EFNB1, SLC14A2, NEGR1, TBC1D9, KCND3, RHOB, FAM217B, GRIK4, PLEKHA2, AK8, NFKBIA, PAX7, SORBS1, HMCN2, SLIT1, NKAIN2, CTBP2, FHIP1B, CPEB3, CPXM2, ASB2, SPNS3, GSK3A, TMEM132D, ALPL, TIPARP, KLF10, TBC1D1, SORL1, FAF1, DPH6, PDK4, INPP4B, GPM6B, GPC5, FRS3, ATP1B1, SPAG16, TOGARAM2, ENC1, LEF1, EXOC4, OLFM1, SEMA6B, CHST9, ZNF462, SOX13, SUSD6, RASIP1, DENND3, CDH18, FMNL2, CCDC80, PLXNA4, ANKS1B, RYK, STARD13, UNC5A, DEPTOR, LPCAT1, CACNA1A, SLC12A3, THOC5, FOXO3, KLF2, IP6K2, ALG14, SLC22A23, IGSF21, NTF3, BRD4, TSPEAR, KLHL5, SCAPER, SH3BGRL2, CD96, IQCJ-SCHIP1, CXCL17, SLC35F3, EPHB1, PTPRG, IDI1, HCN1, COL4A5, ATP8A2, C8orf34, CADPS2, MMP16, NSG2, CA2, FAT3, AMOTL2, PLB1, TBX1, MYO15A, OLFM2, ANKRD50, AHNAK, GNA14, NCOR2, ITGA8, HYDIN, TMEM204, HLX, MEAK7, SLC38A1, FARS2, RIMS1, LYN, GAS6, HIPK2, DPP6, CSF1R, MSR1, EGLN3, SRRM3, PRR5-ARHGAP8, SASH1, DNAH14, TRIM35, FAM53B, PDGFRL, TMBIM6, FEZ2, CHODL, UBE2E2, PDE1C, ST8SIA1, TAOK2, PTPRD, C12orf42, SHISA9, CDH12, HS6ST2, PCDHA6, EXOC3L2, NAV3, SERPINB6, PCDHA1, ENDOD1, SHISA6, LMCD1, HIBCH, ARAP3, FIS1, ELK3, NDUFB9, ZNF547, MTERF1, GLI2, CHST3, CRADD, ANGPT2, ABTB3, THSD7B, MAN1A1, FSTL5, KIF1A, MAF, HS6ST1, CDKL1, ADGRL3, SLC45A4, ABCC1, RUNX2, OBSCN, RGCC, JDP2, ZBTB16, UQCC6, CYB5D1, ITPRIP, STXBP5L, MEGF6, GNAQ, SCN5A, FAAP20, GCOM1, PCDHA3, PRSS23, MYOF, PLEKHG2, ATOX1, ESM1, FYN, ODAD3, TMEM63C, CTDSP2, GNG4, MYO1C, TPST2, COL4A6, PHYHIP, VWA3B, EFHC2, NLGN4X, RPH3A, FBN2, ENTPD4, CCN2, IL6ST, IQSEC3, VPS13D, DUSP1, ADAMTS12, PPP2R2B, GRIK2, MRTFB, STAB1, SLC44A5, ADAMTS18, SPAAR, HCRTR2, HAUS3, IRX3, CDKAL1, CSMD2, COL22A1, PTPRT, PPP3CA, AKAP19, POU2F2, CCDC141, PPARG, LCP2, EPHA6, HSPA1A, TXNRD2, ANKS1A, MGAT4C, ANKRD55, GSE1, PECAM1, SLIT3, ABCA13, FER1L6, SPRY4, GRM4, PEG3, NRXN2, DNAH9, GNAO1, COL15A1, CALN1, ABI3, PCDH11X, SCML4, ARHGAP22, TRPC6, TENM1, NPHP1, DUSP5, ISM1, DKKL1, PLAC1, EFCAB8, FBLIM1, AGBL1, FAM107A, SLC35F2, CTNNA3, PROX1, CNTN5, RUNX1T1, MECP2, ATP8B4, NLGN1, SGCZ, PIM1, CD44, FGFR1, PRKCE, EEF1A1, ATP2B2, LAMC3, KIFC3, GABRA3, N4BP3, EML1, PTPRB, TBX3, WWC3, ATP10B, SPATA12, HS3ST3A1, PCNX2, SPHKAP, ARHGAP44, CYB5A, FMNL3, CBFA2T3, GRIA3, SIN3B, RASGEF1A, PCSK1, MARCHF5, HTR4, EEPD1, KLF9, DOCK3, GIMAP6, TBC1D10A, STAB2, TRPC5, F2RL3, NTM, SMIM3, OPCML, NRG2, TMTC1, RBP5, XKR4, PLPP1, PPP1R14A, EBF3, PLCH1, ATP1A1, TP73, JUP, SH3PXD2A, ANKFN1, RAP2A, PLA2G4A, RAPGEF5, CLVS1, CEACAM1, ADAM23, SPRED3, ZNF160, LPAR1, FGF13, CNTNAP4, LIPA, ARHGAP26, KCNIP1, CNTNAP2, INTS3, GRID2, WNT3, CACNA2D2, KCNB2, ERRFI1, LMX1A, HLA-DQB1, SLC8A3, DRC11, ZNF385D, LRP1B, PDLIM4, TEX22, CTNNA2, ROBO1, DOCK8, DGKI, LAMA2, EMP3, MAGI1, TPO, ANKRD44, ETS2, P2RY8, SYT1, ANO1, RFLNA, SOCS2, CFAP184, GTF3C1, GSN, RGSL1, CFAP46, PWWP2B, SUGCT, ADAMTS3, FBLN5, PLCE1, SYT16, SMOC1, CSMD1, MYO16, HMGN3, ACOXL, MGLL, GRM3, CMKLR1, TMEM178B, ZNF385A, PHF21B, VWA3A, GRIK3, TRIM24, ENTHD1, HES1, AFF3, SCAF1, ADCY2, ANKRD33B, KCNB1, RGS6, ZFPM2, SLCO2A1, NSMCE1, ITGA1, TNFAIP1, RIN2, RRP12, SORCS1, NELL2, CAMK1D, ZC3H12D, CFAP20DC, ULK4, PAK3, POPDC2, ALK, RASGEF1C, ERBB4, MAPK4, AFAP1L2, NTN4, IFT43, MYO1E, CELF4, EHD4, CMIP, EYA4, PCSK2, KCNQ5, PER1, SYNE2, ENG, DYNC2I1, COL24A1, FMN1, ITGA9, ARHGEF10L, CD109, GPC6, PLAG1, OTOF, DNAH8, ARHGEF4, CHRNA7, CDH8, ZSCAN2, HLA-DRB5, KIF26B, ADARB2, ZNF140, RAPGEF1, HOXB6, HTRA1, MUC16, RREB1, GALNT15, TSHZ2, TBXAS1, ADGRL2, GLDC, VPS13B, PSTPIP1, B4GALNT3, PTP4A3, RAB4B, CNKSR2, PRKAB1, TSPAN8, RBMS2, DGKD, ZAN, UNC13B, ITGA11, ECE1, DCLK1, EPHB2, CNOT8, SULF1, PXDN, VIPR2, SH3PXD2B, PODXL, SHE, PEBP4, STIM1, FMN2, FBXO21, DCAF11, TMED3, WNT2, TNFRSF10B, ZFP36L1, DNAH17, CNTN6, HS3ST4, ABCA12, NFIB, PRR5L, DNAH6, TNIK, ATP11C, GPR158, KRT7, CDH22, TMEM94, DNAH2, CNGB3, TSPAN12, PLA2G4E, RALGPS1, CACNA1E, UPB1, ZNF407, ETV4, IRAK2, TPCN1, VAMP5, SYNPR, CNTN3, ADAMTS14, GATA6, SH3GL3, CARD11, PCDHA2, COLGALT2, ADCYAP1R1, KHDRBS2, DST, KCND2, ITGAE, NDRG2, KCNE4, PMEPA1, SNTG1, CLIP1, ASAH1, BTG1, PPP2R2C, ODAD1, MTSS1, FBXL14, PRUNE2, HS3ST3B1, NRCAM, NHERF2, CELF5, RTN1, RAP1GAP2, FLNC, ST3GAL1, PREX1, ARHGAP24, NCOA7, CDS2, DDIT4, SPECC1L, RAB3C, MYL12A, EFNB2, UACA, TMEM132C, TMEM141, ST18, SPIDR, SERTAD2, FHOD3, FRMD3, CYRIA, GFOD2, ZIM2, BRINP2, NR4A1, SUSD4, SEZ6L, FANK1, RPA3, SLC22A5, ROBO2, CNTNAP5, UST, CAVIN2, MAP3K19, NEBL, MYO1B, CCDC60, PCDHA7, JADE2, ROR2, STX8, P2RY6, SPG7, EYS, SLC43A3, MEF2C, TRPM8, ITGBL1, SCARB1, ADGRG1, FHL3, ZFP64, C16orf95, USP2, KAZN, LOXHD1, MIDEAS, GALNTL6, MPPED1, NALCN, PDE1A, CACNG8, FHIT, NELL1, SLC48A1, PBX1, ZNF385C, PITPNC1, FRMD5, CCND3, SLC25A21, RHOBTB3, BCL9, RUBCNL, ANKRD28, BOC, CALD1, NPAS3, PITPNM2, CLEC1A, LRRC8A, CCDC3, EYA2, OSBP2, COL5A1, FAM135B, NTHL1, ERC2, SCMH1, ANK1, LIMS2, PIEZO1, ASXL3, CACNA1D, CYTH4, MRPS22, LSAMP, ADAMTSL3, GIMAP8, FBLN2, ZFAND5, SPTB, HECW1, BMAL2, VASH1, CTIF, ZFHX3, EOLA2, ARID1A, CNIH3, MYL11, HOXA3, VAV1, MCC, SHANK2, CFAP299, PLD5, CALCOCO1, BTBD16, SMIM13, TAFA1, IRX5, SMOC2, ADCY5, PDXDC1, SPECC1, SLC6A11, HDAC9, TPCN2, GABARAPL1, CSPG4, RPTOR, C12orf60, RBFOX1, PDGFB, KATNIP, PLVAP, STPG2, JPH3, BRINP3, MMP2, PCDHA5, SPSB1, LAMC2, NRL, KCNMB4, PALD1, PLEKHG4B, MYO18B, NVL, KHSRP, JAZF1, EPM2AIP1, EPHB4, PLEKHG7, BHLHE40, SSR3, NOTCH4, CNTN4, ENTREP2, GRIP1, SDCBP2, TEX36, EGLN2, TRHDE, MAP3K6, AHNAK2, ATXN10, NTRK2, SKIL, KCNH8, COL21A1, NTRK3, RELN, GRIA4, HLA-E, CLIC5, RFX2, HEY1, MGST1, THSD7A, LGR6, LRRTM4, FGR, CD74, B4GALT1, RUNX3, BANK1, INMT, NUDT2, BTBD9, ADCY8, VMP1, PELI1, PPP2R1B, CNGA4, GRM1, LRP8, IGSF9B, ZMYND8, MLLT1, ANP32A, VEPH1, ACTN1, DNAH11, TMEM108, KDR, ZHX1-C8orf76, MCF2L, ALDH1A3, MYO5B, PAK4, PACRG, CRPPA, LNX1, ATP2B3, ACKR5, TTC39C, RGL1, PFKP, NOVA2, WBP4, CFLAR, TLN2, IRF2BP2, GRID1, LRCH1, ALOX5, CCDC91, MBOAT7

Column: 41467_2022_34255_MOESM12_ESM.xlsx-FIB-Unnamed_0
Caption: (Fig. 2b–d). The final snATAC-seq library contained a total of 128,008 peak regions among 50,**9**  Supplementary Data 9
Genes (651): TPCN1, THBS1, POC1A, ANO10, CCL26, SOX13, GTPBP1, TBX3, CHSY3, ADCY3, HMCN1, TRIB2, ARHGAP42, CHRNB3, RAPGEF3, LRRK1, CDC42EP3, PACSIN2, GPR78, PPARA, DNAJB12, PXDN, ZFP36L1, ADAM12, KCTD1, SLC48A1, SLC25A18, BNC2, ROR2, SLC7A8, HEYL, RBFOX1, EFEMP1, TIAM2, CHST11, COL5A1, STK10, PDK4, NEURL1, CREM, SLC24A3, GATA6, RYR2, GJA5, HOXD3, LYST, HIPK2, NFIB, DOCK3, VGLL3, PGS1, ATXN1, VCAN, MTMR7, GPRC5C, JADE1, STAB2, HECW1, LITAF, ATP2B2, PLXNA4, GABRG3, COL25A1, TSSC4, BMP7, C1orf21, ADIRF, NTM, ATP8A2, TYMP, CLDN11, IQSEC1, CDS2, LPP, CCDC60, PRDM16, DNAH8, NFATC2, NR4A2, VWA2, ZFHX3, HS3ST3B1, SYNJ2, TBX2, LMO4, KANSL1, RARB, AIRE, SLC1A1, LRCH1, CHST3, NUDT4, BMPR1B, RFX2, NSMCE2, BHLHE40, IL34, ABI3BP, LDHB, CPM, SOCS2, RXFP1, IRX3, FOXO3, S1PR3, FSIP1, PSMD1, PHLPP1, CLDND1, SCARF2, RARRES1, ING1, ZHX2, LAMA5, RAB37, ROR1, PARM1, SLC6A11, SRL, CACNB2, PDE2A, TENM3, PLCL1, WWP2, C14orf180, RPTOR, PCDH17, PLCG2, BRD4, NR2F2, PEMT, DENND5A, TMEM204, AGBL1, HOXC6, PLXNB2, PDE8A, FAM20A, SDR42E2, COL26A1, CLSTN2, ATP1B3, BMP6, MEF2C, DSCAM, ITGBL1, CEMIP, IRS2, ZFAND5, SPRY1, GJA4, DPYSL3, GLI2, FIRRM, NAV3, C10orf90, TNS4, VMP1, MAPKAPK3, IQCN, CCDC33, SORCS2, ATP1A1, ESR1, RHOBTB2, TNFRSF8, ELL2, NEK6, ZMYND8, FAP, ICAM5, SLC35F3, ZNF365, MATN2, GRIN2A, BCL2L1, SPRY2, ANXA8L1, BCR, SERPINF1, BMERB1, GLIPR2, PITPNC1, ABHD2, PTGIS, PPP2R2B, TNC, NRP2, CSTPP1, CDH4, KNDC1, TMEM131L, TANC1, KCTD10, ARHGAP20, PDLIM5, SHB, CACNA1H, ZFP36, LDLRAD4, MTHFD2, UNC13B, FKBP5, PRRX2, DMD, SLC35F4, ARSI, KLF13, TBC1D1, MSI2, FOSB, ITPRIP, RNF144A, SYTL2, ADAM19, LRP1, STON1-GTF2A1L, ACER2, MAD1L1, BCL2, FRMD3, PLXDC1, IL4R, SVIL, RGS7BP, TCHP, GAS7, EPC1, TUBB3, CRACD, SUSD1, AKAP1, MERTK, ARHGAP10, PRXL2A, ZSWIM4, CALN1, MMRN2, CRHR1, EMILIN2, ATP9A, CUX2, FHL2, SMPD3, MCC, CLIC6, GSTO2, KIF26B, SVEP1, THBS2, FIBCD1, ELN, AMPD3, SMIM3, TSC22D1, FLNB, KLF9, PCNX4, LFNG, CTNNBL1, RELN, TMEM266, PRR5, MRC2, GNAQ, TTC39C, RXRA, PRR5L, SYNE2, NFAM1, SH3RF1, SH3PXD2B, SFRP4, PNRC1, CRYGN, CELF4, C1QTNF1, PPARG, PHLDA1, LIPC, PCDH11X, PTPRE, KLF15, RCAN2, EPAS1, SCUBE2, ZDHHC7, TACC1, CPT1A, FBLN2, NCKAP5, BMP8A, ZNF503, CD9, GLRX, FOXD2, TMEM132D, ADARB2, SDK1, CSPG4, ADCY5, HOXA9, PNPLA8, CAMK2G, ARHGAP17, PCDH9, TSEN34, CTNND2, CHRDL2, CACNG2, USP46, ADAMTS9, RGS7, ASIC2, SEC14L1, SH3KBP1, SEZ6L, ABCC1, CPNE2, LMX1B, COL8A1, NT5DC2, KCNJ15, MYO15A, GAB1, JAG1, COLEC12, TANC2, MAP4K4, CACNA1E, APBA2, DENND3, ARHGEF7, DAB1, MECOM, PUM3, RHOBTB3, RBPMS2, SNRK, PTPN9, FOXP1, MED16, ARHGAP22, MEGF11, DPP6, CRLF1, LRFN2, SORCS3, UBC, FRAS1, SETD9, ERN1, DDAH1, RALGPS1, VAV2, CLMN, ABCA13, PDE4B, CPQ, KSR2, FHL5, DACH2, RPH3A, MOB2, FAM89B, JPH2, ADAMTS1, SQSTM1, PTP4A3, ADGRD1, SRGAP2, PER1, RASA3, ADAMTS2, COL22A1, SLC35D4, MTUS2, FOS, NRXN2, SCTR, RIN3, RUNX1, KCND3, NTRK3, ITGB2, MVB12B, ZBTB16, TDRD9, CPXM2, HIF3A, SLC7A2, MARCHF10, APP, CTBP2, SPON1, CD36, SORT1, ERC2, BPI, PTPRT, ALPL, PTPRS, SHANK2, MICALL2, CDH13, CACNA1I, RPH3AL, SLC19A2, PRDM11, HMGCLL1, SLC27A6, ALOX5AP, GRIK3, PLEKHB2, CELSR3, PLEKHG1, NPRL3, FIGN, HMCN2, LHFPL2, CDC42EP4, IL1RAPL2, ENTREP2, TSHZ2, DRC11, ADTRP, NPLOC4, SNTG2, MCAM, TINAGL1, RRAS, JUNB, GRB10, GNA14, NAV1, KCNS3, PIK3R5, SMYD3, TNXB, RBM19, PIP5K1B, FBN1, TOB2, WNT2B, DAAM2, DNAH9, RIPOR3, HOXB3, DNAJB1, LTBP2, SPEG, SLC25A42, EYA2, NUAK2, SHROOM2, BCAR3, PPP2R5B, C1orf174, TNR, TAFA5, UTY, SETBP1, FYN, FOXN2, COL4A1, MEIS1, AZIN2, GATA3, CACNA1C, HIP1, FAM135B, PTPRG, STK3, ARSG, CBFA2T3, WDR70, BCAS3, PPARGC1A, IGSF21, JCAD, PRRX1, EXOC6B, DNAH17, PDE1A, ATP10A, IL1RAPL1, IRF2BP2, RTEL1, OPA3, MPPED2, PDGFRB, P4HA2, TRIQK, SUGCT, USP2, NXN, MACF1, ATP1A2, SMIM12, NR4A1, TUB, MYL3, PPM1A, RYR3, EMID1, MXRA7, CIC, METTL16, TSC22D3, WFDC1, SULF1, MAOB, SLC38A2, RAB20, EFHC2, MPP4, RANBP17, RAPGEF2, KIF1A, EDNRB, EPHB2, PIK3R1, AKAP12, EBF1, SHANK3, PSD3, GRIK4, SLC24A4, NIBAN2, PALLD, ARHGAP23, PHACTR3, SLC6A6, IGFBP4, BANP, PARD3B, SLC35F1, CSMD2, TMEM44, FN1, NLRP1, NFE2L1, LRRC49, CRTAC1, RBFOX3, MPRIP, FHIT, DCAF5, DLGAP2, GPRIN3, NRGN, LAMA4, ZBTB7B, CFAP47, OVOL2, SLIT1, CARD11, PCDH1, EPDR1, CTIF, CAPN2, BTG2, GLIS1, FMN1, PLPP3, COL15A1, GDPD5, RGL3, PLAT, PTK7, TNRC6A, MAPK4, SPARCL1, ANO2, EFHD1, FMN2, C16orf95, MBNL1, PICK1, GALNT17, PDIA5, PTPRK, FILIP1, CRADD, GFOD1, KIRREL3, MYO1H, FAM53B, RFLNA, DOCK2, TNS3, CPEB2, FRMPD4, ADD2, CROCC2, BRSK2, SHISA5, SASH1, ABL2, SGCD, GNAS, FBN2, ADGRB2, ZNF536, HES1, FAIM2, MBOAT7, TIMP3, ACTL8, LDB3, CACNA1D, PIK3R6, VIPR2, CPEB3, SFXN5, KIF13B, HYDIN, DHRSX, SLC12A8, WSCD1, GRIA1, AFAP1, NALCN, FGD4, NCAM1, ARMC9, BTG1, ETS2, EGR1, TMEM50B, CFAP46, PTPRN2, ALDH1A2, MEF2D, GPRC5A, PFKP, PTH1R, ALK, CEP112, CYP1B1, RASL12, PPP1CB, ZCCHC2, SLC1A7, PDLIM4, PRKAG2, GNG7, MICAL2, NRXN3, KCNK3, SLC45A4

Column: 41467_2022_34255_MOESM14_ESM.xlsx-PT1-gene
Caption: Supplementary Data 11
Genes (233): HES7, POU2F1, RAX2, RFX2, IRF3, INSM1, LHX9, PRDM1, GABPA, KLF16, NR3C2, E2F1, FOXP3, ZNF263, EGR4, RBPJ, HIF1A, VDR, YY2, ETV3, NFE2, FOXG1, KLF5, TFAP2B, MAFG, HOXD13, GLI2, OTX2, HSF2, NR2C2, JUNB, SPIB, RXRB, FOXD1, HNF4G, FOXO4, SIX1, MAFK, E2F8, RELB, HOXA10, MAFF, SRF, RUNX2, SP4, JDP2, KLF13, EBF1, ELF4, TFAP2A, RELA, NFATC3, NR3C1, HOXD12, HOXD11, GLIS1, RARA, NFATC2, MSX2, ZBTB7B, PAX9, GSX2, CDX1, NFIX, TFAP2C, LBX2, SPIC, TFCP2, NFIC, VAX1, SHOX, ELF1, SRY, BACH2, BATF3, XBP1, HOXC10, TEAD3, HNF1B, ETV4, KLF9, ETS1, TEAD2, POU3F3, MEF2B, EGR1, MEF2C, CREB3, MEF2D, PBX3, HOXC12, E2F3, HNF1A, NFKB2, FEV, NFE2L2, EN2, SP3, CREB3L1, HSF1, FOXK1, FOXO6, ZBTB7A, HOXC13, IRF4, GATA2, SP1, ZNF740, IRF5, IRF2, ETV5, MYBL1, IRF1, ISL2, RFX3, ETV1, TWIST1, FOXD2, ETV2, FOXA1, ZNF410, FOXC2, ATF7, SPI1, PAX1, EGR3, ESRRB, FOXI1, TEAD1, POU1F1, CENPB, NRF1, RFX4, SIX2, E2F2, STAT3, ETV6, POU2F2, MYBL2, JUND, CTCF, HLF, MYF6, PAX5, PRRX1, BSX, E2F4, IRF9, GMEB2, POU3F1, BCL6B, KLF14, MSC, FOS, POU6F1, FOXP2, RUNX3, TEAD4, GRHL1, HOXB13, POU3F2, EHF, HOXC11, HNF4A, PROP1, SOX4, RORA, FOXO3, ELK3, FOXK2, ID4, ZNF282, E2F7, IRF7, IRF8, KLF4, THAP1, CTCFL, BARX1, EGR2, REL, TFDP1, PLAG1, FOXC1, RREB1, RFX5, MSX1, POU3F4, ZBTB33, ATF4, HOXA13, NRL, FOXL1, POU5F1, BARHL2, FOXF2, ELK4, MEF2A, ERF, ERG, LEF1, FLI1, RXRG, SP2, GRHL2, NFKB1, ZBTB7C, ISX, CREB1, TCF7L1, ALX3, ELF3, FOXH1, ELK1, DLX6, YY1, E2F6, SPDEF, SP8, JUN, NR2F1, FOXB1, ESX1, STAT1, MZF1, FOSL2, GBX2, FOXP1, POU5F1B, CDX2, FOSL1, HES5, ELF5

Column: 41467_2022_34255_MOESM14_ESM.xlsx-PT2-gene
Caption: Supplementary Data 11
Genes (258): TFAP2B, ESRRB, POU3F2, MEF2B, NFATC3, JUND, VDR, TGIF1, HOXA13, HOXA2, ESR1, NR2C2, RFX2, E2F2, STAT1, PKNOX1, E2F6, HOXC12, GRHL2, ELF1, GSX1, ZBTB7B, HOXB13, TFDP1, GLIS1, HNF4G, KLF9, REST, FOXC1, RAX2, ESX1, POU3F3, KLF5, HOXD13, CUX1, RELA, EHF, CEBPG, BSX, OLIG1, CTCF, USF1, HNF4A, LMX1A, SOX21, E2F4, ELF3, IRF1, RAX, ETV2, PAX9, CDX2, HNF1A, TBX20, TCF4, OTX1, RXRG, POU1F1, OTX2, DLX6, NR4A1, HOXA10, HSF1, ZNF282, ALX3, BACH2, KLF14, FOXD2, NFE2L2, MSX2, EGR2, FLI1, POU5F1, TBX4, BARHL2, ETV3, GATA2, JDP2, IRF9, GBX1, TBX21, TCF7L1, ZNF740, KLF4, SOX13, FOXD1, NFKB1, MEOX2, IRF2, ETV1, TCF7L2, NFE2, ELK4, JUNB, E2F8, POU6F1, GCM1, ID4, ETV5, VAX2, CREB3, USF2, IRF8, TBX1, JUN, TBX2, MZF1, FOXO3, MEF2A, LHX9, SPI1, EGR4, CREB1, EMX1, SREBF1, TGIF2, UNCX, ISL2, TEAD1, SP3, FOXG1, CDX1, CEBPB, RXRB, RARA, FOXK1, ELF4, POU2F1, EN2, EN1, FEV, PRRX1, BATF3, FOS, FOXL1, POU3F4, EVX2, FOXK2, RUNX3, ZBTB7C, GRHL1, TCF3, NFKB2, RFX4, HES7, HOXD11, EGR3, YY2, ELK1, GLI2, SP1, REL, FOXO4, NFIC, NR3C1, HOXD12, NFIA, CEBPE, RORA, E2F3, THAP1, STAT3, ETV4, POU5F1B, FIGLA, HIC2, KLF16, MIXL1, HES5, NRF1, GBX2, RBPJ, FOXP3, FOSL2, BHLHE22, HOXC10, TFAP2A, PAX5, ZNF410, SP2, ATF4, FOXO6, FOSL1, PROP1, PHOX2A, CENPB, FOXI1, ISX, ZBTB33, HOXC13, BHLHE23, NR2F1, GATA5, RELB, CTCFL, SPIB, SP4, FOXP1, SPIC, MSX1, NR3C2, FOXF2, MEF2C, IRF4, ATF7, POU3F1, SIX1, SPDEF, EGR1, XBP1, IRF5, CEBPD, SHOX, BARX1, RREB1, IRF3, E2F1, FOXP2, HINFP, NFYA, ETS1, RUNX2, HNF1B, TFAP2C, ERG, ETV6, GATA3, SNAI2, NFIX, KLF13, IRF7, LBX2, MEF2D, RFX3, NFATC2, SP8, PKNOX2, BCL6B, ERF, TP53, RFX5, GABPA, PRDM1, POU2F2, HOXC11, MYBL2, GATA6, ZBTB7A, SRF, E2F7, TFCP2, ZNF263, ELK3, LEF1, ZEB1, GCM2, PDX1, ELF5

Column: 41467_2022_34255_MOESM14_ESM.xlsx-PT3-gene
Caption: Supplementary Data 11
Genes (173): NFIX, HNF1A, TFCP2, HNF1B, HNF4G, HOXB13, EGR4, POU3F3, TFE3, ERG, HOXC10, JUNB, CENPB, ETV1, POU3F2, JUN, GLIS1, MEF2D, KLF14, FOXK2, NFYA, BSX, ZBTB33, ELK3, SPI1, ETV6, FOXD2, RFX3, NR2F1, TFAP2A, MSX2, ISL2, ZBED1, PAX5, NFKB1, ETV2, FOXI1, HOXC13, FOXP2, ELF4, NKX2-8, YY1, KLF4, IRF5, FOXB1, RFX2, MAFG, NFIA, TBX21, MAFF, NR3C2, FOXO4, CDX2, ERF, TEAD1, GRHL1, SP8, FLI1, JDP2, ZIC4, PAX1, E2F3, NR4A1, ESRRB, IRF4, FOSL1, MEF2C, KLF16, SRF, POU6F1, ATF7, MAFK, ZNF410, KLF9, AR, ELF1, MYBL2, FOXO6, MYBL1, HOXC11, NFATC3, FOXO3, TEAD4, YY2, HLF, HOXD11, BATF3, POU3F4, TFAP2C, ALX3, FOXP1, RFX5, RORA, MYF6, HOXC12, CTCFL, FEV, HOXA13, XBP1, BACH2, GABPA, PAX9, POU2F1, POU5F1B, NKX3-2, TEAD3, FOXD1, TEF, NFATC2, MEF2A, POU3F1, JUND, TEAD2, NR2F2, SP4, EGR3, POU1F1, FOS, ELK4, FOXL1, ELK1, ZNF143, HOXA10, HOXD13, HOXD12, NR4A2, CREB1, KLF13, CREB3, MYB, DBP, CTCF, GLI2, MEF2B, PPARG, NR3C1, TFAP2B, SP1, GRHL2, NFIC, REL, ETV4, HNF4A, EHF, ETS1, NRF1, NFE2, KLF5, EGR2, FOXG1, ESRRA, EGR1, SP3, FOXF2, RXRB, ETV5, NFIL3, E2F1, POU2F2, POU5F1, ETV3, RFX4, FOXK1, RXRG, CDX1, ATF4, FOXP3, MSX1, FOSL2, NFKB2, TFDP1, SPDEF, RELA

Column: 41467_2022_34255_MOESM14_ESM.xlsx-PEC_PODO-gene
Caption: Supplementary Data 11
Genes (231): GRHL1, RORB, CDX2, RELA, THAP1, CEBPE, ZNF143, GCM2, TBX21, RARA, TGIF1, MLXIPL, ELF4, MYC, POU3F2, TCF3, MITF, ESRRA, SPIB, TBR1, TBX2, HNF4A, HNF1A, TFEB, MTF1, HNF1B, ZEB1, EGR2, MEF2B, BHLHE40, INSM1, CEBPG, NRF1, JUND, POU3F4, RELB, POU2F1, PAX9, SRF, RBPJ, E2F3, MYB, REL, JDP2, PDX1, TFDP1, NFE2, DUX4, SREBF2, FLI1, MEIS3, SPI1, NR2C2, SOX9, POU3F1, RORC, GLI2, GATA5, SPIC, ZBTB33, EGR3, KLF9, NR3C1, JUN, CEBPA, EBF1, PHOX2A, MEF2C, LEF1, BHLHE41, HSF2, NFYB, MEF2D, TFE3, GATA6, RUNX3, LMX1A, ETV5, GCM1, SMAD3, USF2, CREB1, HEY1, TEAD3, ZNF24, ELK1, EOMES, MNT, MAFK, CEBPB, HSF4, SCRT2, ID4, RUNX2, PAX5, MXI1, NFE2L2, POU6F2, TEAD4, HOXA2, E2F1, NHLH1, FOSL1, DUXA, ZNF282, MYCN, NFKB2, USF1, RUNX1, TBX4, MLX, NEUROD1, PKNOX1, REST, GLIS3, EGR1, TP73, TCF7L2, NR2F1, TGIF2, TBX1, PBX3, PKNOX2, PBX2, FEV, HNF4G, STAT1, MEF2A, SNAI2, POU5F1B, FOXC1, SCRT1, E2F4, TEAD2, ZNF354C, NR4A2, PAX1, ESRRB, MAX, YY2, STAT3, NEUROD2, POU1F1, EGR4, SIX1, TBX15, MAFF, FIGLA, ZNF410, NR4A1, SREBF1, MGA, ESR1, KLF4, ATF4, AR, TCF4, ELF5, TFAP2A, ZBTB7A, HES7, SOX13, HIF1A, NFIA, PLAG1, ETV6, FOS, NFKB1, ZBTB18, TFAP2B, IRF1, NFIX, RHOXF1, TWIST1, GRHL2, CREB3L1, BACH2, CDX1, NFATC2, RORA, VDR, TFCP2, ASCL1, TFEC, JUNB, ALX3, NKX2-3, ELK3, TBX5, XBP1, TP53, NEUROG2, NFYA, TBXT, ETV1, TEAD1, NKX2-8, HEY2, RXRB, GATA2, ESR2, HES5, ELF3, TCF7L1, SOX10, RXRG, MAFG, GATA3, NRL, SIX2, RFX5, NFIC, PPARG, CTCF, TBX20, TFAP2C, ZSCAN4, TP63, EHF, MSC, NR2F2, POU4F3, CEBPD, HOXB13, FOSL2, HSF1, HIC2, NR1H4, NR3C2, ELF1, CLOCK

Column: 41467_2022_34255_MOESM14_ESM.xlsx-TAL-gene
Caption: Supplementary Data 11
Genes (281): ZBTB18, HOXB3, ERG, FOXP1, NKX6-1, RHOXF1, FOXK1, HEY1, ETV5, TBX15, MITF, PPARG, PAX4, SREBF1, DUXA, HES5, JUNB, ETV4, RORC, NKX2-3, NEUROD2, NFIX, RUNX2, ERF, ATF7, NRL, HIF1A, SIX2, FOXC1, PAX9, TBX2, BHLHE23, HOXD13, JDP2, RFX5, NFYA, BARX1, RAX2, ELK3, NFE2, EVX2, NKX2-8, E2F1, RREB1, SOX4, MEIS3, MNX1, MEIS2, NKX3-2, GRHL2, HSF2, MXI1, AR, IRF7, ZNF410, HOXC10, TCF3, FOXG1, TFAP4, SREBF2, CDX2, FOSL2, POU4F2, SPI1, HOXA10, GBX2, ZNF384, HOXA5, FOXB1, ESX1, INSM1, TGIF2, VAX2, NR3C2, HSF1, PAX3, MYF6, HNF4G, USF1, ZEB1, HOXB13, NEUROD1, TFAP2C, EVX1, EGR3, EHF, TWIST1, SNAI2, TBX20, EN2, FOXP2, ESR2, MEOX2, HIC2, TGIF1, TCF4, HLF, CREB3L1, HOXA2, POU6F2, NR4A2, ETV2, EBF1, BATF3, TFAP2B, SIX1, NRF1, E2F4, FOXO4, HNF1B, RORA, NFYB, POU2F1, FOXI1, MYCN, FOSL1, TBX5, IRF3, RFX2, LHX6, KLF9, RORB, RFX3, NFE2L2, TFDP1, ETV6, POU6F1, TBX1, EGR1, NR1H4, ALX3, USF2, ELK4, ZNF143, RBPJ, ISX, SRF, NFATC2, GLIS3, FOXO3, HNF4A, BACH2, VSX2, FOXO6, THAP1, TBX4, MSC, PKNOX2, NKX6-2, CEBPD, REST, POU5F1, ZNF24, ELK1, GABPA, PAX7, SOX21, ZBTB33, NFIC, MNT, NFIA, HINFP, HSF4, ID4, FIGLA, ESRRB, KLF4, FOXD1, CREB1, LBX1, GBX1, OLIG2, HNF1A, PDX1, CEBPG, POU3F2, TEAD2, SCRT1, TFCP2, HESX1, RFX4, FOXL1, POU1F1, MYB, FOXA1, NR4A1, POU4F3, PAX5, PKNOX1, FOXC2, POU3F1, MAX, POU3F4, POU3F3, DBP, LMX1B, ETS1, HOXC13, TBX19, FOS, EMX2, TFAP2A, TP73, PBX1, ZSCAN4, ISL2, HES7, SP1, MGA, RARA, TBXT, HOXD12, CEBPE, POU4F1, POU5F1B, CEBPB, SHOX, FOXH1, ASCL1, SPDEF, FOXF2, MYC, YY2, LHX9, ESRRA, GMEB2, SOX9, JUND, MIXL1, PBX2, ETV3, HOXB2, PRRX1, EOMES, TEAD1, NHLH1, CLOCK, TBX21, FOXK2, CDX1, GCM1, NR2F2, TP53, SCRT2, BCL6B, UNCX, ESR1, MTF1, CTCF, PBX3, POU2F2, GSX1, NR3C1, TEAD4, NOTO, FOXD2, SOX13, TP63, MEOX1, BHLHE22, LHX2, TEAD3, FEV, EMX1, FLI1, NR2F1, EN1, FOXP3, TBR1, GRHL1, VAX1, PAX1, VENTX, HOXA13, VSX1, ETV1, GSX2, LMX1A, RAX, DLX6, IRF1

Column: 41467_2022_34255_MOESM14_ESM.xlsx-DCT-gene
Caption: Supplementary Data 11
Genes (245): FIGLA, LBX1, SP8, RXRB, VDR, NFATC2, LHX9, NR4A2, NR2F2, LHX2, OLIG3, ATF4, TBX4, EN2, SP4, RELB, FEV, ELF5, ELK1, NFATC3, IRF5, IRF8, HNF4G, ETV5, YY2, PRDM1, RELA, DLX6, FOXO3, TEAD1, PAX5, FOXL1, GABPA, EVX2, TFDP1, PLAG1, ELF4, NR4A1, TCF3, RAX, SREBF2, EMX2, POU4F1, MAFG, GATA3, FOXP1, EMX1, ZNF384, FLI1, HOXA10, NFE2, CEBPB, LBX2, MNX1, NKX6-1, IRF1, IRF3, HOXB2, ID4, ZBTB7C, MSC, SP1, GRHL1, HESX1, NR2F1, KLF14, ZNF263, GSX1, TFCP2, FOXI1, RREB1, NEUROD2, POU5F1, PHOX2A, FOSL2, HINFP, ALX3, IRF7, FOXD1, ESRRB, ZBTB7A, JUN, KLF5, NKX6-2, GLIS2, EGR2, FOSL1, EBF1, HNF1A, ETS1, TWIST1, IRF2, GBX1, POU4F3, TBR1, VAX1, GBX2, ISX, CREB1, LMX1B, HOXD13, POU6F1, CUX1, CDX1, PBX3, ISL2, PAX4, PAX3, EHF, MAFK, CEBPE, LHX6, PDX1, NFKB2, HOXB3, TEAD4, HOXC12, REL, ZNF354C, EN1, POU3F2, MIXL1, JDP2, POU4F2, SPDEF, ERF, RXRG, RORA, EGR3, MSX2, POU3F1, AR, KLF4, JUNB, TEAD3, LMX1A, E2F4, VSX2, HEY2, FOXP3, TP63, VENTX, POU1F1, BACH2, MAX, CEBPA, SPI1, SPIB, NFE2L2, PROP1, RAX2, MEIS1, ELF3, NOTO, ETV1, CEBPD, POU2F2, VSX1, E2F6, PRRX1, E2F1, ESX1, NR2C2, ONECUT1, BARX1, GRHL2, IRF4, GSX2, HOXA2, IRF9, HOXD12, SCRT1, E2F8, CREB3, USF2, EVX1, OLIG1, HOXA5, FOXO4, ATF7, POU6F2, FOXO6, BHLHE22, E2F7, POU5F1B, POU3F3, POU3F4, ETV3, SREBF1, INSM1, MEOX2, ZEB1, SHOX, ELF1, NHLH1, VAX2, HOXA13, MEOX1, TCF4, CLOCK, ERG, JUND, MSX1, NFKB1, DBP, HNF1B, BSX, SNAI2, KLF13, TCF7L1, TEAD2, STAT3, NEUROD1, FOS, PAX7, SPIC, CEBPG, YY1, SCRT2, POU2F1, FOXD2, EGR4, NR3C2, ELK4, HLF, ELK3, MAFF, CUX2, BHLHE23, ESR2, DUXA, CDX2, STAT1, HNF4A, XBP1, OLIG2, EGR1, ETV6, HOXB13, ETV2, UNCX, ESRRA, ETV4, ZNF740, BATF3

Column: 41467_2022_34255_MOESM14_ESM.xlsx-CNT_PC-gene
Caption: Supplementary Data 11
Genes (220): SHOX, RUNX2, FOSL1, TFCP2, OLIG3, ONECUT3, PRDM1, PKNOX2, PHOX2A, THAP1, TBXT, PAX1, NR2F1, SREBF2, NOTO, MIXL1, NEUROD2, POU3F2, TBX21, EHF, GRHL2, PDX1, PPARG, TBX2, CDX1, TCF3, OLIG2, RFX2, MTF1, PBX1, RORB, HES7, MYF6, JUNB, GATA6, EVX1, JUND, EMX1, ESX1, GCM2, POU3F1, NEUROD1, NFE2, TFAP2A, POU4F1, ISL2, LHX6, HNF4G, RXRB, ISX, ALX3, DLX6, TBX15, POU4F2, PBX3, PKNOX1, CUX2, PAX5, SIX2, GSX2, RBPJ, USF1, RAX2, HOXD11, MSX2, ATF7, ESRRA, HOXD13, ZNF354C, CREB3L1, TBX1, FOXC1, POU5F1B, TP53, KLF9, HNF1B, POU5F1, RFX3, SNAI2, RHOXF1, BACH2, OTX2, HOXA2, BSX, TFAP2C, EBF1, TBX20, BHLHE23, TBR1, GBX2, CDX2, HIC2, LBX1, TBX4, VDR, ELF4, NKX2-3, POU1F1, ELF3, SCRT1, DUXA, HOXC12, TCF4, RORA, FOS, HOXB2, EOMES, RXRG, ID4, ZEB1, HOXD12, POU6F2, LHX2, UNCX, ELF1, REL, LMX1B, PAX9, POU2F2, FOXL1, EGR2, OLIG1, LMX1A, VAX2, CUX1, PAX7, TP73, XBP1, VAX1, NFATC2, FEV, ESRRB, HOXC11, DMRT3, DUX4, CTCF, EN2, BHLHE22, GRHL1, TP63, BARX1, PAX3, LHX9, KLF4, POU3F4, HNF4A, POU4F3, ZNF410, NFKB1, TBX5, CEBPB, NFIX, MGA, SREBF1, FOSL2, USF2, NFE2L2, ESR2, REST, NHLH1, FIGLA, NR4A1, MSX1, TGIF1, HOXA13, MYB, TGIF2, ASCL1, ZBTB7A, TBX19, HOXC10, HOXC13, NR4A2, ELF5, MAX, SPI1, TFAP2B, GATA2, MSC, GATA3, GSX1, SCRT2, HIF1A, HOXA10, ZBTB18, PRRX1, HOXB13, RFX5, GATA5, SIX1, NFIA, GBX1, SMAD3, RAX, NKX6-1, EVX2, GCM1, MEOX1, RARA, RFX4, EMX2, NFYA, MEOX2, NR1H4, ZNF24, EN1, NKX2-8, HOXB3, NEUROG2, MNX1, ONECUT1, NR2F2, POU3F3, ESR1, BCL6B, NKX6-2, PROP1, ZSCAN4, JDP2, POU2F1
